Gene lists read by software from the paper's tables and supplementary files (Rummagene). Names were converted to human gene symbols, whatever the organism studied; row order is not kept.

Genes (768): ABCA2, ABCA7, ABCB4, ACADVL, ACKR3, ACSL3, ACTA1, ACTC1, ACTN1, ACTN2, ACTN3, ACTN4, ADAM19, ADAMTS15, ADGRB2, ADGRG6, ADGRL1, ADM, AFP, AFTPH, AGER, AGPAT2, AGPAT4, AGT, AHNAK, AHNAK2, AJUBA, AK4, AKIRIN1, ALDOC, ALPK2, ALPK3, AMOTL2, ANAPC11, ANAPC13, ANAPC15, ANGPTL4, ANKH, ANKRD37, ANKZF1, ANOS1, ANXA1, AP1G2, APCDD1L, APLN, APLP1, APOA2, APOB, APP, AQP1, AQP10, ARG2, ARGLU1, ARHGAP32, ARHGAP45, ARHGEF17, ARK2C, ARL10, ARMH4, ARSJ, ASAP1, ASF1A, ASPH, ASPM, ATAD2, ATG16L2, ATG9B, ATOX1, ATP5F1E, ATP5MC1, ATP5MC3, ATP5ME, ATP5MF, ATP5MJ, ATP5MK, ATP6V0E2, AURKA, AURKAIP1, AXL, BAG1, BCAR1, BCAT1, BCKDK, BDKRB2, BEND5, BEX1, BEX3, BHLHE40, BIRC5, BNIP3, BNIP3L, BOLA3, BRI3, BUB1, C1orf198, C8orf58, CA3, CACNA1A, CACNA1C, CADM1, CADPS, CAMK1D, CAPN5, CAV1, CAVIN1, CBLN2, CBX1, CBX5, CCBE1, CCDC183, CCDC69, CCDC80, CCNB1, CCND2, CCNL2, CD300A, CD44, CD47, CDC20, CDC50A, CDH13, CDH3, CDK4, CDON, CEBPD, CELF5, CELSR2, CENATAC, CENPH, CEP55, CFAP96, CGNL1, CHCHD1, CHCHD5, CHP1, CHPF, CHST1, CHURC1, CIAO2A, CIART, CITED4, CKAP4, CKS2, CLDN6, CLTA, CNN1, CNTN5, COA1, COL11A1, COL18A1, COL1A1, COL1A2, COL27A1, COL2A1, COL3A1, COL4A1, COL4A2, COL4A5, COL4A6, COL5A1, COL5A2, COL6A1, COL6A2, COL6A3, COL7A1, COL8A1, COL9A3, COPS9, COX14, COX4I1, COX5A, COX5B, COX6A1, COX6B1, COX7A2, COX7B, COX7C, COX8A, COXFA4, CPAMD8, CPD, CPE, CREB3L1, CREBZF, CRIM1, CSRP1, CSRP3, CUX1, CWC22, CXCL14, CXCR4, DACT1, DAPK3, DAPL1, DARS1, DCTN3, DCX, DDIT4, DDX41, DDX55, DEPDC1, DES, DGKH, DHCR7, DHRS9, DHTKD1, DIPK2A, DLC1, DLG4, DMD, DNAJC8, DOK4, DPP7, DPYSL4, DRD2, DROSHA, DUOX2, DUSP6, DYNC2I1, ECE1, ECI1, ECT2, EDN1, EFNB1, EGFL7, EGLN1, EGLN3, EIF2AK3, EIF3B, EIF4EBP1, ELOB, ENO1, ENO2, ENOSF1, ENTREP1, EPHA2, EPOP, EPPK1, EPS8L2, ERO1A, ERVH48-1, ESYT2, F8, FAM110C, FAM162A, FAM216A, FAM217B, FAT1, FBLN1, FBN2, FBXO2, FBXO32, FGA, FGB, FGF18, FGFR1, FGG, FIBP, FKBP10, FKBP3, FLNA, FLNB, FLNC, FLT1, FN1, FNIP2, FOS, FOXM1, FRAS1, FRMD4B, FRZB, FSTL1, FSTL3, FTH1, FTL, FYN, FZD8, GABBR1, GADD45G, GAP43, GAPDH, GARNL3, GAS6, GBE1, GDF10, GDF15, GDI1, GFOD1, GGA2, GINS4, GLS, GNPDA1, GOLGA6L9, GOLGA8A, GPATCH4, GPC1, GPC4, GPI, GPR155, GPR173, GPRC5C, GREM2, GRINA, GRN, GSDMB, GSN, GYS1, H1-2, H4C3, HAND1, HBEGF, HDDC2, HDGF, HEBP2, HEPH, HES4, HIF1A, HIF3A, HIGD2A, HILPDA, HINT1, HK2, HLA-B, HMGA1, HMGB2, HMGB3, HMGN5, HMMR, HNRNPM, HSPG2, HTRA1, ID2, ID3, IER3, IER5L, IGFBP2, ILDR2, IMMP1L, IMMT, INHA, INHBA, INTS6L, ISCU, ITGA3, ITGA7, ITGAV, ITIH2, IVNS1ABP, JADE1, JAG1, JAG2, JAM2, KAT2A, KCNA5, KCNMA1, KDELR1, KDM3A, KEAP1, KIAA2013, KIF14, KIF18A, KIF5C, KIFC2, KIFC3, KISS1R, KLHDC8B, KMT5A, KRT19, KRT8, L1CAM, L3MBTL2, LAGE3, LAMA4, LAMA5, LAMB1, LAMB2, LAMC1, LAMTOR1, LAPTM4B, LDHA, LDLR, LENG8, LGI2, LGMN, LGR4, LIMS2, LIX1, LMAN1, LNPK, LONP1, LOX, LOXL2, LOXL3, LPCAT1, LRP1, LRP2, LRRC10, LRRN4, LSM3, LSM4, LTBP1, LTBP3, LTBP4, LUC7L3, LYRM2, MACF1, MAFK, MAGI1, MAMDC4, MANBA, MAP4, MARCHF8, MARCKS, MASP1, MATCAP1, MATN2, MAZ, MBOAT7, MCAM, MCF2L2, MFGE8, MIS18BP1, MND1, MRC2, MRFAP1, MRPL24, MRPL34, MRPL37, MRPL41, MRPS10, MRPS15, MSMO1, MTPN, MXI1, MXRA7, MYH11, MYH7, MYH9, MYL3, MYLK, MYO15B, MYO1C, MYOF, MYOM1, MYRF, NAA38, NAV1, NCAM1, NCKIPSD, NDC80, NDRG1, NDRG4, NDUFA3, NDUFB1, NDUFB10, NDUFB3, NDUFB9, NDUFS5, NDUFS6, NDUFV3, NECAB1, NEIL1, NEXN, NFATC4, NKTR, NLGN2, NMRK2, NOL3, NOTCH1, NOTCH2, NPDC1, NPEPPS, NPHP3, NPM3, NPPB, NRP2, NSG1, NUCKS1, NUDT3, OBSL1, OCIAD2, ODC1, OGA, OGT, OLFML2A, OPN3, P3H2, P4HA1, P4HA2, P4HB, PABPN1, PAFAH1B3, PAM, PBK, PCDH7, PCED1A, PCLAF, PCSK1N, PCSK5, PCSK6, PDGFRB, PDK1, PDLIM1, PDLIM2, PDLIM5, PDPN, PFKFB3, PFKFB4, PFKL, PFKP, PGAM2, PGD, PGK1, PGM1, PGRMC2, PHLDB2, PHYKPL, PIANP, PIEZO1, PIK3R3, PKD1, PKM, PLAUR, PLD3, PLEC, PLEKHA2, PLK1, PLOD1, PLOD2, PLPPR2, PLXNA1, PLXNA3, PLXNB2, PNCK, PNISR, POFUT4, POLE4, POLG, POLR2F, POLR2L, PPFIA4, PPFIBP1, PPIF, PPL, PPP1R13L, PPP1R3C, PPP1R3E, PRDX6, PRELP, PRKAA2, PRR11, PRRT2, PRSS23, PRSS35, PSMD2, PSME1, PTCHD1, PTGES, PTGFRN, PTGIS, PTH1R, PTMA, PTN, PTP4A2, PTPRD, PTPRF, PTTG1IP, PXDN, PXN, PYURF, QDPR, QPRT, RABAC1, RAI14, RB1CC1, RBBP8, RBM3, RBM38, RBM5, RBM6, RBP1, RBP4, RBPJ, RBPMS, RHOU, RIMKLA, RIPOR2, RNF150, RNF34, ROMO1, RORA, RPL13A, RPL19, RPL21, RPL35, RPL36, RPL38, RPL41, RPLP0, RPLP1, RPS18, RPS2, RPS21, RPS23, RPS27, RPS29, RPS6, RPSA, RRAGD, RRAS, RSRP1, RTN4, SAMD4A, SARAF, SBSPON, SCARB1, SCD, SCRN1, SDHB, SDK2, SEM1, SEMA3F, SEMA5A, SEMA5B, SENP1, SERPINA5, SERPINB9, SERPINE1, SERPINF2, SERPING1, SERPINH1, SESN1, SESN3, SEZ6L2, SF3B2, SFRP1, SGCB, SGIP1, SH3GL3, SH3GLB2, SHISA3, SLC12A4, SLC16A1, SLC16A3, SLC1A3, SLC22A17, SLC22A23, SLC25A29, SLC25A36, SLC25A37, SLC25A5, SLC25A6, SLC2A1, SLC2A3, SLC38A1, SLC38A2, SLC4A4, SLC4A7, SLC5A3, SLC75A1, SLC7A5, SLIT3, SMOC2, SNRNP25, SNRNP70, SNRPC, SNX3, SORBS2, SPACA6, SPAG4, SPARC, SPC25, SPECC1, SPINK1, SPOCK1, SPRY1, SPTAN1, SREBF1, SRRM2, SSPN, SST, STC1, STC2, STMN1, STRA6, SUN1, SVEP1, SYAP1, SYNPO2L, SYTL2, TAF1D, TAF9B, TBCA, TBX3, TFDP2, TFRC, TGM2, THRA, THSD4, TIMM8B, TIMP3, TLCD3A, TM4SF1, TMA7, TMEM120B, TMEM126B, TMEM145, TMEM167A, TMEM176A, TMEM178A, TMEM259, TMEM45A, TMEM51, TMEM74B, TMEM9, TNFRSF10B, TNFRSF12A, TNIP1, TNNC1, TNNT1, TPI1, TPX2, TRIM9, TRIT1, TRPM4, TSPAN2, TSPAN4, TTC17, TTN, TTYH3, TUBB2B, TUBB6, TXNRD1, TYMS, UBE2D4, UCHL3, UGGT2, UGP2, UNC45B, UQCC2, UQCC5, UQCR10, UQCR11, UQCRFS1, UQCRH, UQCRQ, UROD, USP28, UTRN, VEGFA, VKORC1, VLDLR, WDR54, WIPF3, WNT2, WNT2B, WSB1, XIRP1, YBX1, YEATS2, ZCCHC17, ZCRB1, ZDHHC9, ZFP91, ZFR, ZNF395, ZNF692, ZNF83
Column: mmc2.xlsx-SMG-CMs_vs_c-CMs-Table_S1_List_of_the_statistically_differentially_expressed_genes_in_SMG-CMs_versus_the_c-CMs_related_to_the_Table_1; mmc2.xlsx-SMG-CMs_vs_c-CMs-Unnamed_7
Caption: SMG exposure. Of these, ∼68% (n = 562) were significantly upregulated and 263 downregulated (**Table S1**)  Table S1. List of the statistically differentially expressed genes in SMG-CMs versus the c-CMs, related to the Table 1

Genes (767): ABCA2, ABCA7, ABCB4, ACADVL, ACKR3, ACSL3, ACTA1, ACTC1, ACTN1, ACTN2, ACTN3, ACTN4, ADAM19, ADAMTS15, ADGRB2, ADGRG6, ADGRL1, ADM, AFP, AFTPH, AGER, AGPAT2, AGPAT4, AGT, AHNAK, AHNAK2, AJUBA, AK4, AKIRIN1, ALDOC, ALPK2, ALPK3, AMOTL2, ANAPC11, ANAPC13, ANAPC15, ANGPTL4, ANKH, ANKRD37, ANKZF1, ANOS1, ANXA1, AP1G2, APCDD1L, APLN, APLP1, APOA2, APOB, APP, AQP1, AQP10, ARG2, ARGLU1, ARHGAP32, ARHGAP45, ARHGEF17, ARK2C, ARL10, ARMH4, ARSJ, ASAP1, ASF1A, ASPH, ASPM, ATAD2, ATG16L2, ATG9B, ATOX1, ATP5F1E, ATP5MC1, ATP5MC3, ATP5ME, ATP5MF, ATP5MJ, ATP5MK, ATP6V0E2, AURKA, AURKAIP1, AXL, BAG1, BCAR1, BCAT1, BCKDK, BDKRB2, BEND5, BEX1, BEX3, BHLHE40, BIRC5, BNIP3, BNIP3L, BOLA3, BRI3, BUB1, C1orf198, C8orf58, CA3, CACNA1A, CACNA1C, CADM1, CADPS, CAMK1D, CAPN5, CAV1, CAVIN1, CBLN2, CBX1, CBX5, CCBE1, CCDC183, CCDC69, CCDC80, CCNB1, CCND2, CCNL2, CD300A, CD44, CD47, CDC20, CDC50A, CDH13, CDH3, CDK4, CDON, CEBPD, CELF5, CELSR2, CENATAC, CENPH, CEP55, CFAP96, CGNL1, CHCHD1, CHCHD5, CHP1, CHPF, CHST1, CHURC1, CIAO2A, CIART, CITED4, CKAP4, CKS2, CLDN6, CLTA, CNN1, CNTN5, COA1, COL11A1, COL18A1, COL1A1, COL1A2, COL27A1, COL2A1, COL3A1, COL4A1, COL4A2, COL4A5, COL4A6, COL5A1, COL5A2, COL6A1, COL6A2, COL6A3, COL7A1, COL8A1, COL9A3, COPS9, COX14, COX4I1, COX5A, COX5B, COX6A1, COX6B1, COX7A2, COX7B, COX7C, COX8A, COXFA4, CPAMD8, CPD, CPE, CREB3L1, CREBZF, CRIM1, CSRP1, CSRP3, CUX1, CWC22, CXCL14, CXCR4, DACT1, DAPK3, DAPL1, DARS1, DCTN3, DCX, DDIT4, DDX41, DDX55, DEPDC1, DES, DGKH, DHCR7, DHRS9, DHTKD1, DIPK2A, DLC1, DLG4, DMD, DNAJC8, DOK4, DPP7, DPYSL4, DRD2, DROSHA, DUOX2, DUSP6, DYNC2I1, ECE1, ECI1, ECT2, EDN1, EFNB1, EGFL7, EGLN1, EGLN3, EIF2AK3, EIF3B, EIF4EBP1, ELOB, ENO1, ENO2, ENOSF1, ENTREP1, EPHA2, EPOP, EPPK1, EPS8L2, ERO1A, ERVH48-1, ESYT2, F8, FAM110C, FAM162A, FAM216A, FAM217B, FAT1, FBLN1, FBN2, FBXO2, FBXO32, FGA, FGB, FGF18, FGFR1, FGG, FIBP, FKBP10, FKBP3, FLNA, FLNB, FLNC, FLT1, FN1, FNIP2, FOS, FOXM1, FRAS1, FRMD4B, FRZB, FSTL1, FSTL3, FTH1, FTL, FYN, FZD8, GABBR1, GADD45G, GAP43, GAPDH, GARNL3, GAS6, GBE1, GDF10, GDF15, GDI1, GFOD1, GGA2, GINS4, GLS, GNPDA1, GOLGA6L9, GOLGA8A, GPATCH4, GPC1, GPC4, GPI, GPR155, GPR173, GPRC5C, GREM2, GRINA, GRN, GSDMB, GSN, GYS1, H1-2, H4C3, HAND1, HBEGF, HDDC2, HDGF, HEBP2, HEPH, HES4, HIF1A, HIF3A, HIGD2A, HILPDA, HINT1, HK2, HLA-B, HMGA1, HMGB2, HMGB3, HMGN5, HMMR, HNRNPM, HSPG2, HTRA1, ID2, ID3, IER3, IER5L, IGFBP2, ILDR2, IMMP1L, IMMT, INHA, INHBA, INTS6L, ISCU, ITGA3, ITGA7, ITGAV, ITIH2, IVNS1ABP, JADE1, JAG1, JAG2, JAM2, KAT2A, KCNA5, KCNMA1, KDELR1, KDM3A, KEAP1, KIAA2013, KIF14, KIF18A, KIF5C, KIFC2, KIFC3, KISS1R, KLHDC8B, KMT5A, KRT19, KRT8, L1CAM, L3MBTL2, LAGE3, LAMA4, LAMA5, LAMB1, LAMB2, LAMC1, LAMTOR1, LAPTM4B, LDHA, LDLR, LENG8, LGI2, LGMN, LGR4, LIMS2, LIX1, LMAN1, LNPK, LONP1, LOX, LOXL2, LOXL3, LPCAT1, LRP1, LRP2, LRRC10, LRRN4, LSM3, LSM4, LTBP1, LTBP3, LTBP4, LUC7L3, LYRM2, MACF1, MAFK, MAGI1, MAMDC4, MANBA, MAP4, MARCKS, MASP1, MATCAP1, MATN2, MAZ, MBOAT7, MCAM, MCF2L2, MFGE8, MIS18BP1, MND1, MRC2, MRFAP1, MRPL24, MRPL34, MRPL37, MRPL41, MRPS10, MRPS15, MSMO1, MTPN, MXI1, MXRA7, MYH11, MYH7, MYH9, MYL3, MYLK, MYO15B, MYO1C, MYOF, MYOM1, MYRF, NAA38, NAV1, NCAM1, NCKIPSD, NDC80, NDRG1, NDRG4, NDUFA3, NDUFB1, NDUFB10, NDUFB3, NDUFB9, NDUFS5, NDUFS6, NDUFV3, NECAB1, NEIL1, NEXN, NFATC4, NKTR, NLGN2, NMRK2, NOL3, NOTCH1, NOTCH2, NPDC1, NPEPPS, NPHP3, NPM3, NPPB, NRP2, NSG1, NUCKS1, NUDT3, OBSL1, OCIAD2, ODC1, OGA, OGT, OLFML2A, OPN3, P3H2, P4HA1, P4HA2, P4HB, PABPN1, PAFAH1B3, PAM, PBK, PCDH7, PCED1A, PCLAF, PCSK1N, PCSK5, PCSK6, PDGFRB, PDK1, PDLIM1, PDLIM2, PDLIM5, PDPN, PFKFB3, PFKFB4, PFKL, PFKP, PGAM2, PGD, PGK1, PGM1, PGRMC2, PHLDB2, PHYKPL, PIANP, PIEZO1, PIK3R3, PKD1, PKM, PLAUR, PLD3, PLEC, PLEKHA2, PLK1, PLOD1, PLOD2, PLPPR2, PLXNA1, PLXNA3, PLXNB2, PNCK, PNISR, POFUT4, POLE4, POLG, POLR2F, POLR2L, PPFIA4, PPFIBP1, PPIF, PPL, PPP1R13L, PPP1R3C, PPP1R3E, PRDX6, PRELP, PRKAA2, PRR11, PRRT2, PRSS23, PRSS35, PSMD2, PSME1, PTCHD1, PTGES, PTGFRN, PTGIS, PTH1R, PTMA, PTN, PTP4A2, PTPRD, PTPRF, PTTG1IP, PXDN, PXN, PYURF, QDPR, QPRT, RABAC1, RAI14, RB1CC1, RBBP8, RBM3, RBM38, RBM5, RBM6, RBP1, RBP4, RBPJ, RBPMS, RHOU, RIMKLA, RIPOR2, RNF150, RNF34, ROMO1, RORA, RPL13A, RPL19, RPL21, RPL35, RPL36, RPL38, RPL41, RPLP0, RPLP1, RPS18, RPS2, RPS21, RPS23, RPS27, RPS29, RPS6, RPSA, RRAGD, RRAS, RSRP1, RTN4, SAMD4A, SARAF, SBSPON, SCARB1, SCD, SCRN1, SDHB, SDK2, SEM1, SEMA3F, SEMA5A, SEMA5B, SENP1, SERPINA5, SERPINB9, SERPINE1, SERPINF2, SERPING1, SERPINH1, SESN1, SESN3, SEZ6L2, SF3B2, SFRP1, SGCB, SGIP1, SH3GL3, SH3GLB2, SHISA3, SLC12A4, SLC16A1, SLC16A3, SLC1A3, SLC22A17, SLC22A23, SLC25A29, SLC25A36, SLC25A37, SLC25A5, SLC25A6, SLC2A1, SLC2A3, SLC38A1, SLC38A2, SLC4A4, SLC4A7, SLC5A3, SLC75A1, SLC7A5, SLIT3, SMOC2, SNRNP25, SNRNP70, SNRPC, SNX3, SORBS2, SPACA6, SPAG4, SPARC, SPC25, SPECC1, SPINK1, SPOCK1, SPRY1, SPTAN1, SREBF1, SRRM2, SSPN, SST, STC1, STC2, STMN1, STRA6, SUN1, SVEP1, SYAP1, SYNPO2L, SYTL2, TAF1D, TAF9B, TBCA, TBX3, TFDP2, TFRC, TGM2, THRA, THSD4, TIMM8B, TIMP3, TLCD3A, TM4SF1, TMA7, TMEM120B, TMEM126B, TMEM145, TMEM167A, TMEM176A, TMEM178A, TMEM259, TMEM45A, TMEM51, TMEM74B, TMEM9, TNFRSF10B, TNFRSF12A, TNIP1, TNNC1, TNNT1, TPI1, TPX2, TRIM9, TRIT1, TRPM4, TSPAN2, TSPAN4, TTC17, TTN, TTYH3, TUBB2B, TUBB6, TXNRD1, TYMS, UBE2D4, UCHL3, UGGT2, UGP2, UNC45B, UQCC2, UQCC5, UQCR10, UQCR11, UQCRFS1, UQCRH, UQCRQ, UROD, USP28, UTRN, VEGFA, VKORC1, VLDLR, WDR54, WIPF3, WNT2, WNT2B, WSB1, XIRP1, YBX1, YEATS2, ZCCHC17, ZCRB1, ZDHHC9, ZFP91, ZFR, ZNF395, ZNF692, ZNF83
Column: mmc2.xlsx-SMG-CMs_vs_c-CMs-Unnamed_8

Genes (131): ACLY, ACTC1, ADAM9, AEBP1, AMDHD2, ANP32E, APOB, APP, ASMTL, ASS1, BCCIP, BGN, CBX5, CD82, CDK1, CKB, COL1A1, COL1A2, COL2A1, COL5A1, CPXM1, CRMP1, CTNNBL1, CUL4B, DCBLD2, DDX50, DES, DHRS9, DNMT3A, EDIL3, EIF4A3, F13A1, FDPS, FEN1, G6PD, GALNS, GALT, GIT1, GLDC, GPC4, GSTM2, H1-5, H3-7, H3C15, H4C1, HEATR1, HKDC1, HNRNPC, IGF2R, IMPDH2, ITGA11, ITGA3, KDM1A, L1TD1, L3HYPDH, LAMA1, LAMA2, LAMA4, LAMB2, LASP1, LDB3, LMNB1, LNPEP, LPCAT2, LTBP1, M6PR, MACROH2A1, MACROH2A2, MAP1A, MAP1B, MCM3, MCM4, MCM5, MCM6, MCOLN1, MDN1, MROH1, MSH6, MYH14, MYL4, MYOM1, NASP, NCAPD2, NEBL, NID2, NOC2L, NOC4L, NOP56, NOP58, NPNT, NUDT4, NUP205, P2RX4, P3H3, PABPN1, PARP1, PNP, POGZ, POLD1, POLR2H, RAB32, RALY, RFC5, RRM1, SAMHD1, SDAD1, SDCBP, SEMA3D, SH3BGRL3, SLC35B2, SMC4, SMCHD1, SNRPD1, SNRPD3, SPAG9, SPART, SRPX, STX3, TEX10, TGFBI, THBS1, TINAGL1, TOP2A, TSPO, TXNRD1, UAP1L1, UTP20, VAT1, WBP2, WDR36, ZCCHC3
Column: mmc5.xlsx-Table_S4_SILAC-Table_S4_List_of_the_differential_expressed_proteins_in_SMG-CMs_versus_c-CMs_which_were_identified_with_the_SILAC-method_related_to_the_Table_2
Caption: 56 down- and 123 upregulated proteins upon 48 h of microgravity exposure (listed in **Table S4**)  Table S4. List of the differential expressed proteins in SMG-CMs versus c-CMs which were identified with the SILAC-method, related to the Table 2

Paper: PMC9249673
